Gene lists read by software from the paper's tables and supplementary files (Rummagene). Names were converted to human gene symbols, whatever the organism studied; row order is not kept.

Genes (14): BARHL2 BSN CAMKMT CYB561D1 DCC ESR1 EXOC4 HABP4 LMOD1 MAML2 NUPR1 PKD1L3 SGCZ TET2
Column: BRB3-13-e3317-s001.docx-1-Table_S2_Instrument_variables_of_job_involves_heavy_manual_or_physical_work_1
Caption: approval. Details of work‐related factors, ALS and ALS risk factors, are shown in Table **S1**  Supp Information  Click here for additional data file

Paper: PMC10726785
